Paper: PMC6921187
Source: Rummagene, which extracts columns of genes from supplementary tables. Genes are given as human symbols even where the study used another organism, and not in the table's order.

Column: mmc2.xlsx-Differentally_expressed_genes_c-Program_R2_Genomics_analysis_and_visualization_platform
Genes (492): C16orf86, OGDH, SOD1, ENSA, DHCR7, SCLT1, DHCR24, ZBTB20, ORC3, BCL7C, TGFBR1, EPHX1, ALDH1L2, CEP15, TAS2R10, SEL1L, FRS3, ABRAXAS2, CYB5B, KLHL21, AIP, SNRPE, SNRPF, TMEM234, CDNF, ZSCAN16, NEURL1B, ZNF528, POLL, PRR7, NIT2, RPN1, HMBS, PSMD8, ZNF280C, PLPP5, NAB1, TEAD1, HNRNPLL, PAPSS1, GTF2A1, LTA, ZMYM6, RSU1, HECTD4, CCPG1, FDFT1, MOK, SUB1, HYAL2, GARS1, BABAM1, XPOT, BRD4, PGS1, MVD, CHST10, SRP9, FOXO6, FBXO30, ARFIP1, CHAC1, POTEF, HAUS3, AZI2, TMEM126A, NSMAF, SHC3, PCNA, IARS1, IFRD1, NEK2, LRRC41, INO80B, TTC17, MVK, GTF2A1L, ACSL3, USP6, IRF2, TIPE1, TMEM168, SLC7A5, MYH10, KIF23, HSD17B7, SPRED1, PIK3R4, FOXD4L1, SUMO2, KLHL14, GOLGA6L9, ITGA6, SLC1A4, NFIX, IDS, COX8A, ADM2, CTH, PSMC4, BBX, POLA1, PPP1CA, FTH1, SYT2, ATF5, ATP6V1C1, EPRS1, MTO1, DEPTOR, ZNF547, FASN, NPIPB12, CDKAL1, SEC16A, GPHRA, SLX4, CERS4, PEG10, DDX39B, MCRS1, DTX4, LVRN, ZNF610, CIT, ZYG11B, CYP4F11, ENY2, SLC38A6, PPIL6, SELENOS, KDELR1, H2AX, BCDIN3D, ACTR1B, KIFC1, RASL10A, PCLAF, TMEM106C, UBQLN1, SLC25A1, DYNC2I2, TFG, MTDH, GDF9, LRTM3, ETV4, NRM, ACAT2, ZNF773, KEAP1, AKIP1, BRAP, TECTA, MTCH2, SMC2, MYDGF, CTTN, PHLDB1, ASTN2, SP3, VPS13D, EIF1, ZNF341, KIF11, SZT2, BIRC5, MAZ, STT3A, PAK4, OSER1, DNAJA3, NEURL2, SLC30A7, ITGB1BP1, RLF, CA8, NPIPB8, PANX2, CBX1, IMMP1L, C9orf153, ANKRD34B, MED13, FBXL15, MIA2, SLC35E3, NDUFAF1, CCDC59, RRM1, CD9, ALDH2, MTCL2, UBXN11, VTI1A, ZBTB43, ELMO2, NUSAP1, LRGUK, TMEM192, ALKBH6, TLNRD1, TRAM1, CIC, TRIM14, SLC30A1, SLC39A11, MAP2K4, HSP90AB1, MMAB, SCHIP1, CLPTM1, SLC7A1, COX7A2L, NARF, ANKRD49, RRM2, BIN1, FBXO40, JMJD7, TUBE1, NPIPB2, C1QL1, CDC5L, FAM168B, LSS, TAS1R1, KHDC1L, CYTH1, RRN3, SPATA25, SPATS2L, GNPTAB, GDAP1L1, BET1, NREP, NMU, THTPA, GSR, NSFL1C, RAB5A, E2F8, TMEM229B, WARS1, CUL3, ZNF419, SAMD1, GPATCH3, FRK, MARCHF8, ETV1, HMGB2, LY6G6C, AP2B1, LSMEM1, FDPS, RAD21, INCENP, ECPAS, UBXN4, SPATS2, NTHL1, SV2A, PLCXD2, RDH12, ANKZF1, YPEL5, SLC26A6, SCD, GARIN5A, KDM8, SSR3, DYNLL1, GOLGA2, PCYT1A, BAZ2A, ZHX3, GOLIM4, ZNF546, SLC6A9, ZBTB21, SLC6A13, CBX8, MKNK2, ADRM1, MSMO1, FTL, KANSL1, LMAN2L, ERCC1, GALM, CD14, ODR4, ERP29, ASNS, SURF4, EXOC5, ZNF225, SLC45A4, ALAD, ZCCHC8, ABHD4, MARS1, PSMB5, CDCA8, MZT1, TEKT2, ZNF573, TNFAIP3, TRIM33, KCMF1, E2F6, ZC3HAV1, MED13L, COPG1, TCF19, CCDC77, IQSEC1, B4GAT1, CCDC12, RNF121, SMIM20, HMGN1, DGKE, DCC, SLC9A8, PLCB3, C4orf46, ZNF234, FBXO5, LYPD6, UQCC2, TUBB8B, TYMS, DAG1, IDI1, NCAPD3, FIBP, RCN1, SLC25A38, GNPDA1, BIRC6, ZNF408, VPS50, MKI67, UBE2E1, NPIPB13, PHGDH, HMGCR, THOC6, TIGD6, CDC25B, GNPDA2, MTR, ISCA1, YARS1, PECR, FAM111B, PSMA1, RAB18, VPS26B, PSMC6, TMEM101, CCNE2, ANKS1A, ERG28, WDR59, SACK1F, RNF10, LENEP, SLC37A3, NPLOC4, ARHGAP9, MNS1, CARS1, HAX1, AMOTL1, SPC25, RAB4A, SULT1A2, GPR146, RAD51, SLC33A1, UBE2N, IL17D, CDCA3, INHBE, THAP1, SAXO4, SLC26A1, MRRF, KRT86, ATP5MC3, CCP110, MYCBP, ATF4, NUF2, PRDX1, KPNA2, TRIP4, CELF2, NPIPB7, EDN2, UBFD1, NUCB1, FAM20C, AMPD3, ZNF132, SARS1, KIAA0319, GGH, ENTREP3, SLC31A1, CHST7, RTCA, RB1CC1, EIF5, NQO1, ANKRD13C, OSTC, ANG, CGRRF1, LSM2, MFSD1, SEPTIN8, OSBPL2, OGA, CDK2, SCYL2, EMC10, PDCL3, SLC37A4, SLC1A5, MRPS14, PCK2, SLC7A11, HMGCS1, HNRNPL, KIF14, PDIA2, NUPR1, CDK1, PLPPR2, MTMR9, MYL5, INO80, ELMOD3, GCLM, DIAPH1, CANX, TPX2, ZCCHC7, RTN3, ANGEL2, SEC11C, ACTN4, DISC1, SACS, CENPF, TMEM67, ASAP1, GOT1, IKZF5, MTRR, AMBP, BFAR, ADISSP, ENTPD4, IFT122, INSIG1, CTSA, TMED2, LIMA1, DNAJC2, SHMT2, KLHL2, ARL14EP, TCEA1, VEZT, CCNF, NRDC, ZNF707, POLR3B, UBE2T, CNNM4, ASF1A, VIPAS39, MARK3, DNPEP, CDK20, FANCI, LPCAT4

Column: mmc2.xlsx-Differentally_expressed_genes_c-Unnamed_1
Genes (500): NSFL1C, SEL1L, DAG1, ENTPD4, CERS4, SCD, GTF2A1, CENPF, AZI2, MED13L, MT-ATP8, ERCC1, SOD1, GOLIM4, MSMO1, IARS1, SCLT1, LSMEM1, HMGN1, VPS13D, LMAN2L, PCLAF, CD9, LSM2, IQSEC1, PDIA2, HMBS, SPC25, VEZT, DYNLL1, NPLOC4, FAM111B, RB1CC1, NSMAF, IKZF5, TECTA, SEC11C, CTTN, MTCL2, ACAT2, SACK1F, LYPD6, IFT122, COX7A2L, MTDH, FBXO5, INHBE, MCRS1, GNPDA1, CIT, PIK3R4, PECR, MFSD1, CYTH1, AMPD3, TAS2R10, H2AX, GCLM, FBXO30, MARK3, SLC6A13, ENTREP3, PGS1, MKNK2, FOXO6, SLC1A5, FRS3, EMC10, SLC7A1, IRF2, UQCC2, HNRNPL, WDR59, BBX, ALKBH6, CLPTM1, TIPE1, AMBP, DIAPH1, LPCAT4, CUL3, ELMOD3, ZHX3, BIRC5, LRGUK, CA8, PRDX1, POLA1, ZNF573, SLC25A1, TPX2, INO80B, NEK2, HMGB2, RAB35, CCDC12, SLC30A7, ZNF341, SLC7A11, VPS26B, SLX4, FTH1, KDM8, PCK2, NCAPD3, SLC31A1, MT-ND1, FDFT1, GARIN5A, AP2B1, COPG1, ZBTB21, PRR7, MVK, MTR, LY6G6C, NFIX, NUSAP1, YARS1, RTN3, FAM20C, CYB5B, TFG, DNAJA3, BABAM1, NARF, MKI67, POLR3B, YPEL5, TMEM234, RAD21, TRAM1, SLC1A4, MVD, SEC16A, IL17D, ANGEL2, AMOTL1, CD14, GOLGA6L9, TMEM101, NIT2, NAB1, NDUFAF1, CHST7, SMIM20, MT-ND4, OSER1, ATF5, TMEM126A, RRN3, DGKE, KANSL1, MTCH2, CDC25B, RCN1, ZBTB43, ANKRD13C, MAZ, ALAD, POTEF, WARS1, UBXN11, HNRNPLL, MT-CO2, GALM, SCYL2, ITGB1BP1, TUBE1, NUPR1, MTO1, MIA2, MYCBP, ADRM1, CCP110, PPP1CA, FANCI, TYMS, ZYG11B, BFAR, C4orf46, MRPS14, ATF4, CTH, NREP, ARL14EP, PANX2, DHCR7, LSS, ZNF280C, PCNA, MRRF, UBQLN1, MT-ND3, CCDC59, ZNF408, ASNS, ZSCAN16, ZNF547, EPRS1, BIN1, CDK1, CDNF, ZC3HAV1, TGFBR1, GDAP1L1, RSU1, KIF14, VTI1A, ARHGAP9, OGDH, SMC2, SELENOS, JMJD7, ODR4, CDK20, SLC26A6, TIGD6, BAZ2A, PSMB5, SAXO4, TMEM229B, SLC26A1, PSMA1, STT3A, AKIP1, ATP6V1C1, ACTR1B, PSMC4, IFRD1, HAX1, RDH12, CDC5L, MOK, SPATA25, NTHL1, TMEM67, MYDGF, CBX8, C16orf86, LVRN, CGRRF1, SLC45A4, KCMF1, CHST10, ZNF132, FAM168B, CCDC77, CCNE2, HMGCR, SACS, ZNRF3, ZBTB20, SLC38A6, SPATS2, GPHRA, RAB4A, KLHL2, MYH10, SLC37A4, ALDH1L2, ALDH2, TLNRD1, ACSL3, ANKRD49, HYAL2, SCHIP1, GTF2A1L, CDCA3, PHLDB1, VPS50, NUF2, GNPDA2, ANKRD34B, RASL10A, E2F8, LENEP, LIX1L, FDPS, PHGDH, THAP1, TEAD1, RAB18, KPNA2, SLC9A8, RRM2, TAS1R1, CDKAL1, BCDIN3D, CYFIP1, CTSA, MAP2K4, NMU, FRK, CNNM4, HSP90AB1, CHAC1, SSR3, CCNF, RNF121, DYNC2I2, KDELR1, CDK2, NPIPB7, SUB1, FTL, GGH, DNAJC2, RAB5A, PAPSS1, TTC17, KIF23, PCYT1A, PLPP5, UBE2E1, ZNF773, ZNF528, GOT1, GPR146, ZNF234, FIBP, ENSA, CDCA8, THTPA, PLCXD2, EIF1, RRM1, CCPG1, UBFD1, PEG10, ANG, HMGCS1, SLC39A11, IDS, SHMT2, SRP9, ABHD4, ELMO2, NEURL2, KHDC1L, SNRPE, NRM, MNS1, SLC25A38, TMEM168, ERP29, ADM2, KIFC1, SYT2, TRIM33, IMMP1L, ECPAS, GDF9, SZT2, SLC37A3, RPN1, RAD51, USP6, MT-ATP6, OSBPL2, HECTD4, MT-CYB, BRAP, FOXD4L1, ERG28, DHCR24, RIOX1, ASTN2, LRTM3, SLC7A5, ACTN4, ANKZF1, ABRAXAS2, MMAB, MTRR, SPATS2L, TNFAIP3, ANKS1A, TRIP4, HSD17B7, GOLGA2, SP3, C1QL1, PDCL3, ITGA6, NEURL1B, CBX1, INCENP, FASN, MT-CO3, ETV1, RTCA, UBE2T, ZNF419, EDN2, DDX39B, PLCB3, TMEM192, SAMD1, NQO1, PAK4, SLC35E3, ZNF546, TMEM106C, CEP15, NUCB1, PSMD8, NPIPB8, CELF2, SUMO2, THOC6, PSMC6, KRT86, LRRC41, CANX, CYP4F11, OSTC, ZNF707, MYL5, SLC33A1, GSR, EIF5, ORC3, OGA, BIRC6, ASAP1, GPATCH3, LIMA1, TCEA1, SV2A, BCL7C, TMED2, MARCHF8, AIP, NPIPB3, HAUS3, KLHL14, COX8A, SLC6A9, PPIL6, ENY2, DCC, KIAA0319, SHC3, FBXL15, POLL, MTMR9, SLC30A1, BET1, XPOT, DEPTOR, ZMYM6, MT-CO1, ZNF610, MED13, UBE2N, ZNF225, MT-ND4L, ZCCHC7, BRD4, TEKT2, SNRPF, IDI1, EXOC5, TCF19, GNPTAB, CIC, ADISSP, KLHL21, KIF11, DNPEP, ISCA1, CARS1, LTA, SULT1A2, SPRED1, TRIM14, MZT1, ZCCHC8, MT-ND5, ARFIP1, KEAP1, FBXO40, INSIG1, RLF, ATP5MC3, C9orf153, ETV4, SURF4, NRDC, VIPAS39, MT-ND2, DISC1, ASF1A, DTX4, RNF10, EPHX1, UBXN4, E2F6, INO80
